Source: Rummagene, which extracts columns of genes from supplementary tables. Genes are given as human symbols even where the study used another organism, and not in the table's order.

Genes (395): PDCD1LG2, GP2, ADRA1B, OR51E2, ZNRF4, CX3CR1, SLC24A5, FCGR2A, HLA-DOA, GJA3, GPR26, CHRM3, GLRA2, CLDN16, CD163, CD86, CD164L2, PCDH20, NTSR2, KCNJ4, P2RX2, MUC15, LY6D, KIRREL3, CALCRL, PRPH2, GYPA, CACNG8, CACNG5, ADORA2A, SSTR4, IGSF6, ABCA1, MMP14, SLC1A6, GPR6, TNFRSF8, SLC12A5, L1CAM, EPHA5, SCN2A, TLR8, VIPR1, ACVR1C, GPR22, ADCY5, PCDHGA1, SLC8A2, CLDN9, GRIN1, GPR82, CDH15, CD226, JAG2, HTR3B, CD74, IL20RA, CSF1R, EPHA7, P2RY1, FCER1A, GJB3, SLC22A9, PILRB, CACNA1I, TLR3, GPR52, SLC18A2, HCRTR2, HLA-DPA1, PTAFR, HLA-DPB1, HAVCR2, SELPLG, IL2RA, ITGB2, SLC6A5, OR4F5, PROKR2, LPAR3, SLC18A1, SLC24A2, ADRB3, PTPRJ, CALY, HTR1E, CD48, TMEM132D, SLC6A12, CD22, DSC3, CDH22, GPR21, CD84, LRFN5, FCGR3A, SLC4A10, P2RY12, HLA-DRB5, FAIM2, OR2L13, BDKRB1, TYRP1, GABRD, DRD1, CD93, TNFRSF19, SLC1A5, NPFFR1, TRHDE, NPY5R, NTSR1, NPBWR2, KCNMB2, GP6, SLCO4C1, RPRML, GALR1, ROS1, CD300C, TNFRSF18, NPHS1, OPN4, LHFPL5, SLC5A8, CACNG2, CD180, LHFPL4, RNF128, SCN5A, CD8A, SLC16A7, CD37, FGFR3, P2RY13, ABCA9, ADRA2C, SLC22A15, ISLR2, CDH8, NRG4, MRC2, GRM2, ICOSLG, GJD2, SLC26A8, HLA-DRB1, NPFFR2, GPR20, BTNL9, SLC17A6, GLP2R, LRTM2, GPR148, SCN9A, KCNS1, LTK, GPR150, DCC, HTR1B, SLC39A12, SLC6A7, CMKLR1, GPR149, NPBWR1, SLC28A1, CHRNB3, CDH12, MS4A6A, AQP8, HRH3, GPR83, SLC10A5, PTPRN, MUC21, TLR1, GPR55, SCN3B, SIGLEC8, TNFRSF9, EGFR, HLA-DQB1, SYP, ABCA5, GRM1, GPR27, CXCL16, PTGER3, ICAM5, CHRM1, IL21R, GABRA4, SV2B, TMEM37, PTH2R, PKD1, SLC7A4, AQP1, SYNPR, CLDN10, TNFSF8, CCR5, PTPRZ1, SLC17A7, GRIN2A, OR13J1, DRD5, F2RL1, OPRK1, CHRNA2, GPR68, ADRB1, OPN5, UTS2R, RXFP1, TNFRSF25, MC4R, OR1F1, ABCA13, EMP1, CD44, GRM4, SLC7A10, SIGLEC10, HTR2A, HTR2C, OR14I1, SIT1, HLA-DQA1, ENTPD3, HLA-DMA, KCNJ3, PKD2L1, FLVCR2, SSPN, CACNA1G, CNTNAP2, KISS1R, GABRA5, SSTR1, IL12RB2, GPR161, GJB6, NGFR, AQP5, SLC6A17, FPR3, SLC26A4, DSC1, GABRG2, ZACN, TRPV6, CCR1, C3AR1, VSIG1, PCDHB1, FPR1, FCGR1A, IL33R, SIGLEC15, KIAA0319, F2R, TPBG, TSHR, LDLRAD3, OPALIN, NRP2, HTR1A, ABCG4, CCR6, RHCG, TSPAN6, SLITRK4, TLR7, SEMA4A, VCAM1, CRHR2, EPHB6, SLC6A15, CHRM2, TM9SF1, HLA-DQA2, SLC22A13, GRM3, SLC38A11, CD33, CRHR1, NRXN3, CSF2RA, CD300LF, TREM2, CHRNA4, CLEC4G, SPINT2, IL36R, FRRS1, PTPRR, CD2, KCNJ12, SERINC5, GPR12, GPR65, ANO5, C11orf87, RHO, SERINC2, GABRG1, HTR3A, ANO3, SLC6A13, SELE, OR2W3, TPO, LINGO2, SLCO4A1, LPAR4, UNC5A, RNF43, MRGPRE, SORCS1, SLC6A20, SCN2B, GABRA6, GPR143, LPAR5, P2RY8, SEMA6B, CCKBR, LTB4R2, SIGLEC9, CACNG4, GPR61, OR2T8, SCN1B, SELL, HTR5A, HTR6, PCDH8, PCDH11Y, ATP2B3, OPRM1, GPR34, ATRNL1, DDR1, SPPL2A, SLC37A2, FLRT2, ATP2B2, HTR4, GLRA3, OR8S1, LRRC25, LRFN2, FZD9, MCHR2, NFAM1, CDH9, ICAM3, FLT3, CR2, HLA-DMB, GSG1, CHRNA9, MSR1, GRM7, GABRA1, GABRB2, EPHA10, GRIN2C, IL1RAPL2, SLC32A1, ART3, SLC14A2, GABRA2, TGFBR1, KREMEN1, CD300A, NPY1R, HLA-DRA, NKAIN2, CACNG3, GPR63, AVPR1A, CDH18, EPHA8, TRPV5, FRAS1, ADORA3, AJAP1, LAIR1, OXGR1, SLC22A14, ADAM11, PANX2, TMEFF1
Column: 12885_2021_8591_MOESM1_ESM.xlsx-Table_S2-Unnamed_2
Caption: The detailed information of the differential gene expression analysis is listed in Supplementary Table **S1**  Additional file 1: Supplementary Table S1. Overall differentially expressed genes in TCGA GBM tissues vs. GTEx normal brain tissues. Supplementary Table S2. Significantly dysregulated cell surface genes in TCGA GBM tissues vs. GTEx normal brain tissues. Supplementary Table S3. GBM cell lines proteomics data from Bausch-Fluck et al. 2015. Supplementary Table S4. GBM tissue samples proteomics data from Polisetty et al. 2012. Supplementary Table S5. Protein-protein interaction network analysis of surfaceome

Genes (184): PTGFRN, CLPTM1, ATRN, ASPH, THY1, CPD, NECTIN3, SIRPA, TSPAN6, LMAN2, SLC7A1, SCARB2, HLA-A, ALCAM, CD47, LAMP1, SYPL1, ULBP2, CD276, TTYH3, LTBR, LAMP2, ADAM10, L1CAM, ITGA3, PRNP, PTK7, CD63, TSPAN13, NEO1, DSG2, MME, IFNAR1, F3, SPPL2B, AMIGO2, SV2A, SUSD2, PCDHGC3, TSPAN3, CD109, ZNF844, PTPRF, SLC12A9, CD44, SLC29A1, CEMIP2, CDH2, CD46, ABCC1, EPHB4, ITGA6, SUN2, CLU, BSG, STT3A, SLC1A3, LRRC8A, PTPRG, PACC1, CDC50A, CADM1, APMAP, IGF1R, S1PR2, F2R, PLXNB2, PTPRK, GGT5, LAMB1, PLXNB1, EMC1, INSR, NRCAM, TFPI, SLC2A1, SLC39A14, CLDND1, PTPRJ, IL6ST, ATP6AP1, ATP1B3, TXNDC15, ELFN2, HYOU1, CD58, FKBP10, ADGRA3, AXL, HS2ST1, SLC3A2, SLC11A2, PLOD3, ITGA1, ATP1B1, BTN2A1, EPHB2, CADM4, PVR, GUSB, SLC1A5, MRC2, ITGAV, M6PR, LRP1, EGFR, ATG9A, DCBLD2, HEG1, SLC44A2, ITGA5, LGALS3BP, MICA, DCBLD1, OSMR, STT3B, GBA1, LNPEP, ADGRE2, NECTIN1, ECE1, SLC39A6, SLC1A4, ANO6, TFRC, NRP1, LSAMP, TENM3, LAMC1, TYRO3, SLC5A3, NPTN, APLP2, IGF2R, PIEZO1, GGT1, THBS1, FGFRL1, TIMP1, BCAM, ANTXR1, SLC46A1, CTSD, SLC4A7, PLXNA1, SLC45A4, IGSF8, SEL1L, PROCR, SORT1, EPHA2, SDK1, NCSTN, ITGB1, ADGRG1, GPC1, PLXND1, SLC22A4, GOLM1, GOLM2, CD274, JAG1, MPZL1, TM9SF3, IGSF3, CLMP, GLG1, SLC19A1, GNPTAB, SLC39A10, KIRREL1, TMEM63B, FAM234A, HSP90B1, NT5E, PLD3, DMTF1, PLAU, ADCY9, MILR1, CD82, ITGA2, CD59, FBN1
Column: 12885_2021_8591_MOESM1_ESM.xlsx-Table_S3-Unnamed_1

Genes (20): MRC2, CD163, SLC17A6, ATP2B2, EGFR, SV2B, SLC17A7, CD44, SLC6A17, SYP, CD74, FCGR3A, SLC32A1, HLA-DRA, PTPRZ1, ITGB2, MSR1, SLC8A2, L1CAM, CNTNAP2
Column: 12885_2021_8591_MOESM1_ESM.xlsx-Table_S4-Table_S4_GBM_tissue_samples_proteomics_data_from_Polisetty_et_al_2012

Genes (1314): HERC3, EFTUD2, MRC2, HLA-DMB, RACK1, SNX3, TK1, ARPC3, ATXN2L, PVR, BTC, EIF5A2, PAN2, EFNB1, RPL4, MRPL43, AIP, SFN, LGALS3, CD14, TLR1, FLNA, MIF, EPS8, LEP, SLC5A1, SEC31A, MYL12B, MCM7, DCC, SLC3A2, TNFRSF19, CAVIN1, RASA1, IGSF6, RIN1, USP15, MTHFD1, ATP13A2, STAP2, CSNK2A2, HIP1R, LRSAM1, MATR3, GTPBP4, H2BC11, ATXN10, RPL26, APP, LYPLA2, RUVBL2, ROS1, SRSF9, YWHAQ, PKP2, ITGB3, HLA-DOA, ALYREF, CEBPB, MEGF6, FKBP8, RPL5, ETS1, LDHA, PRDX3, CAPZA1, LRIF1, EIF4A1, ATP1B1, EEF1B2, NCK1, RPL10A, NDN, RPL27A, HNRNPC, ARHGEF1, TIE1, IQCB1, MAZ, HLA-DRA, HBZ, MPDZ, LCP1, GJA1, APOA1, TENT5A, TRAF5, TSHR, IPO5, PAFAH1B3, RPL22, TMED7, PRKCZ, CCL16, FCGR3A, IGF2BP1, PRKCB, CIITA, JAM3, DOK2, TTR, TAB3, MAPK8IP2, CASP1, UTRN, POU2F2, CD80, GJA3, CFH, UBASH3B, TRIM37, TRAIP, BARD1, TOLLIP, ADAM8, MOB4, MAP3K1, SMAD2, ATP5F1A, RPS12, CD44, SEC13, PRKAR1A, CBR1, PTK2, HSPA9, ARHGEF12, SIGLEC9, NGF, GATA3, TBC1D17, MAPK6, PAXIP1, MAP3K7, EIF2S2, SRM, SNRNP70, FKBP1A, GRK5, HNRNPA0, DNAJC4, HNRNPF, TIA1, XPO1, RPS7, PXN, SNRPD1, ACP1, RBM10, GNAI2, BMPR2, INPP5D, NCAM1, FCER1A, TLR3, ZAP70, KIT, CUL3, CCL2, TNFRSF8, RPL14, NTN1, F2R, CPSF7, MDM2, NDUFS1, KCTD9, EGFR, ABCA1, PSMD3, RUSC2, CCL8, RFX5, RPS8, CD244, RNF126, CDK7, DARS1, EPN1, TYK2, MCM2, CIMAP1D, PTPRB, DOCK4, ELAVL1, SIRT1, SLC9D1, TNR, CD74, TNIP1, KPNB1, DCN, MYOC, STOM, SQSTM1, TUBB, BYSL, RPS27, RPL7, MAPK8IP1, CAPZB, HMMR, RPS20, SF1, GOLGB1, IRF2, RABGAP1, SMAD3, HTT, STX12, EGF, ARF6, CAMLG, NFYB, YES1, RPS23, RALBP1, ATP2A2, CALCR, SOCS1, CTLA4, EPOR, TNFSF8, PPP1CA, JUN, STK17B, KPNA1, FES, RPL35, HGF, PIAS2, PDK3, TP53, ITGAD, SOCS5, AFP, MCM3, AREG, PLCG2, JAK2, NGFR, ITGAX, PTK6, TRIM29, LNX1, RCC1, ARHGEF11, BCAR3, CCL23, MUC1, UBC, MNMIP1, EGR1, SDHB, NUP93, MAPK13, TGOLN2, ACTA2, RAC1, DLG2, ACO2, H2AC7, FSCN1, RIOK1, MSN, SNAP29, DHX9, IL2RB, SNRPD2, TLR10, EPHB4, NEDD8, DIAPH1, CXCL16, SGTA, PDHB, GTPBP3, ARRB2, RPL7A, HBE1, UCHL1, CAV1, PCMT1, SOS1, APBA3, RPS17, CLTA, KPNA2, PEX19, XPOT, SPTBN1, TOP1, GMPS, EPRS1, IFIH1, PRKCA, NOS2, TSC22D1, TLN2, LAT, CCT2, LY86, TGFB2, CCL4, RPL13, INPPL1, CDC25A, XRCC6, STAT6, AHSA1, SYNCRIP, ACTN4, VCL, CCN2, GCN1, BCAR1, CD82, ATF2, TDP2, TEC, SIT1, PTN, PRKCQ, SNX4, SH2B3, DAB2, MRPS23, PDCD10, PPP2R3A, PSMB1, CYB5R3, DPP8, RPS11, ITGAV, HLA-DPB1, PABPC1, PRKDC, HOXC10, ATAD3A, TUBA1A, KCTD7, SPTLC1, GRAP2, ARAP1, RIPK1, DDX5, PPIA, PLSCR1, FMNL1, CHD3, SLC25A3, ANKS1B, KARS1, STMN1, RXRA, RPS6, GLRX3, CLTCL1, TRIM28, TNFRSF1B, RFX3, SCYL3, MYCBP, SOS2, ITGB1, CSE1L, UBAP2L, GULP1, VDAC1, PCNA, VCAM1, GATA2, NUMBL, LAIR1, IL2, TIAL1, HMGA1, TLR4, FARSB, EEF1A1, PI4KA, CBL, UBASH3A, PRDX1, SMAD7, RAB7A, CLTC, NAA15, FADD, EWSR1, HCK, TBP, LDLRAD3, CCDC50, FERMT3, CD2BP2, TARS1, ANKRD13B, PLD2, ALDOA, PCBP1, SKI, IST1, SRI, CCT6A, IRAK1, TAB2, KRT17, IRF1, MRPS35, TSPAN6, NSUN2, VAPA, KRT8, GHR, H3C15, CLEC7A, CTNND1, XPO5, ACTR2, HEATR1, MAP2K6, BLK, TMED2, KRT10, TFRC, RFX2, HNRNPL, COL9A3, MUC2, CD48, CSF2RB, CCR5, XRCC5, PTPN23, H1-5, NFATC1, RFXAP, DUSP3, SP1, RPL10, FCAR, TYMS, TLE1, CCL3, CCT5, TAB1, HSPA1A, CD58, SLC25A5, SYN1, PTPN1, PRKCE, MDH2, BCLAF1, USP2, RPL36, IMMT, MAPRE1, IL2RG, ADORA3, ARF4, HNRNPA2B1, PDPK1, ENG, CPEB1, UBB, VTA1, AGFG1, TXN, FUBP1, CORO1C, PCBP2, CDKN1A, TNK2, SNU13, SPCS2, MBNL1, SNTA1, RAB5C, ACVRL1, CCL15, LY6G5B, SREBF2, CCL3L1, EIF4E, MBP, LEPR, DNAJA1, CD33, ANXA11, RBM41, PROCR, CASP8, PPP1R16B, USP19, GRK2, TLN1, CCL14, MAP4K1, RPS15A, ANXA7, SMN1, SDCBP, NDUFS3, TMED10, SCRIB, MAPK3, EIF3L, HSPB1, NF2, PRKAR1B, COPB1, BUB3, RIF1, SND1, SMURF1, YWHAB, NONO, YTHDF2, TRAF4, RPS24, SELPLG, NDFIP2, TJP1, SELENOP, GIGYF2, NDFIP1, XIAP, SH2B1, HLA-DQA1, EREG, LUM, TIMP2, RAP2B, KRT1, AKAP12, PSMB2, SNTB1, VENTX, PIK3CD, CD180, CDH2, RANBP9, CLU, TRPV1, G3BP1, NUP205, APRT, TPI1, MSR1, CAPNS1, CHMP4B, DIMT1, PTGDS, ESYT1, ANKRD13D, EIF2B4, RPSA, RPS28, HSPA4, CREBBP, ADI1, ARR3, TNFSF9, COL14A1, GATA1, KRT9, HSP90B1, SOCS3, GRB14, SPI1, RBM14, SH3KBP1, CHMP4A, SPOCK3, JAK1, LRRC59, CX3CR1, HSPD1, COPS3, EIF3B, PSMA5, DRG1, ERBB4, EIF4G1, NUMB, PPP2CA, S100A9, NSF, LMNB1, FUS, STAT4, PSMD4, CFL1, RPS10, FCGR1A, BAMBI, RPL23, RELA, TGFBR2, RPS14, PSMC5, LCP2, TEAD1, TRAPPC3, UBE2N, MYH9, DNAJA3, EMCN, PLEC, HAVCR2, DOK6, LRIG1, CEBPA, HLA-B, SCYL1, HOXA9, FLNB, IKBKB, EEF1G, ACAT1, ENO1, HNRNPH3, CASP9, IRAK2, S100A7, RPL24, SIAH1, TPM1, SGSM2, TGFBRAP1, TM4SF1, MAGEH1, PSME3, AARS1, SOCS4, VCP, MMP14, PLP2, PDCD6IP, COPA, SMARCB1, CCT7, RPL11, DYNC1H1, BRIX1, ECT2, MSI2, APBB2, NEDD4, SLC14A2, VASP, CD4, CCL26, PSMD11, HSPA5, ERBIN, VIM, ARRB1, GSTK1, PTPRC, CD226, TRADD, RANBP1, PTPRZ1, PRKCD, SPARCL1, H4C11, RPS25, C3AR1, ABL2, DOK1, PSMA3, MDH1, PRKCG, SALL2, IL2RA, NUP188, TUBA4A, KHSRP, EIF2B3, RABGEF1, RALY, RPL8, ROBO2, CST9L, SHC2, PLCG1, CCR2, EEF1D, EIF3A, IGF1R, FER, YY1, GABPA, CBLC, RGS16, EIF2S3, MYL1, TRAF3, HEXIM1, PTPRJ, P2RY1, TUBA1B, SMARCA4, CCR1, RPS19, FKBP4, ATIC, LINGO1, ADORA1, CD5, HSP90AA1, BOLA2, SIRT2, UROD, USP4, UBR4, PRKCI, LDHB, AP2B1, UBE2M, PSTPIP1, ACTB, SHC3, SH2D2A, TRAP1, EIF3E, MAP1LC3A, PTPN11, LRP1, PARP1, CALM3, RIGI, PIK3R3, HNRNPR, SMURF2, ARPC5, NDEL1, SH3BGRL, CNTN2, GPR161, NEU1, APLP1, DOK5, TBK1, MCU, DCTN2, ATP5F1C, RPS3, CDH1, FNTA, PRKACB, WASL, HLA-DRB1, PHB2, FYN, HBA2, DHX36, SIGLEC10, CNBP, RPL12, SCAMP3, CHRNA9, TGM2, WAS, CD84, H2BC12, EIF2B2, CANX, USP11, TNS4, RPS13, TCP1, TARDBP, NR1H3, PPP2R1A, YWHAE, INSR, CRP, FGFR4, BMX, LYAR, XBP1, ARHGAP15, ICAM2, EIF6, SH3GL2, NTPCR, EPHA2, LRPPRC, SELE, CSNK1A1, ANKS1A, PIK3R2, SLC7A11, FASTKD4, ANXA2, GRAMD1A, HSPE1, KRT14, UBE2V2, BAG1, CCT8, DOK4, DDR1, CRKL, ALK, UNC93B1, MYL4, LIN7B, DAZAP1, RPS4X, SSRP1, MAGEA3, CSK, SNAP25, ITGB4, SNX6, TLR8, CDC42, CSF1R, UNC119, CTNNB1, MS4A1, EIF3I, CD2AP, ZYX, DDX3X, MCM4, VNN2, GNA13, STAT3, H3C10, LYN, STRAP, GIT1, HYAL2, BEND5, FUBP3, FAH, CCL7, RTN4R, PKM, FGFR2, PPP1R12A, HOOK3, APPL1, CRK, PML, RPL30, RPLP0, HNRNPD, KNG1, YWHAZ, S100A11, RPL28, RARS1, MAST1, CCT4, GAPDH, TLR9, ICAM1, PSMD2, FBL, PNPLA2, PKP4, GABARAPL2, HNRNPH1, TNFRSF9, HDAC2, RPN1, PLCH1, TIAM1, ECHS1, STAT5B, CLIC1, STUB1, IRS2, TNF, IARS1, WSB2, SELP, IRF8, RUNX1, TEK, IL34, VDAC2, ANXA1, PTAFR, GNB1, AP2M1, SORT1, EIF3D, RPL13A, FCGR2A, CASP7, CSF1, ITK, PRCC, HNRNPM, NHERF1, SRC, IL21R, APOA2, EMD, C1QBP, STON2, UBQLN2, MYD88, ATP5ME, NEK6, EP300, CAPN1, SOX4, HCRT, NUDT21, CYTH2, RPS18, PPIH, CREB1, TUFM, NRG1, EIF2S1, VAV3, TICAM1, CSNK1A1L, SLC1A5, MYH10, ARVCF, ACTR3, SLA, TLR7, PIK3C2B, CD63, POU2F1, NSMCE3, NCK2, PFN1, HNRNPK, SFPQ, RPL9, RAP1GDS1, CYTH1, ERRFI1, MET, ASNS, SELL, GAB2, PSMB6, KRT5, CLNK, LIMK1, OAZ1, HGS, PPIL1, SNRNP200, CMTM8, F2RL1, PIN4, CX3CL1, AOX1, ZBTB25, KCNK18, HBG1, SH3BGRL3, FPR1, PTK2B, EPS15, IKBKG, ALB, RPL17, CCND1, TNFRSF1A, AP2S1, ERBB3, GAB1, GPM6B, PRDX2, RAB3A, ADRM1, EIF1, CCL11, CCL1, HSPA8, LYL1, RPS5, SPATA24, TOMM34, RAN, MCM5, HCFC1, SLC18A1, TRAF1, VHL, VAMP8, DNAJA2, KRT6A, TNFRSF4, REL, SPINDOC, SMAD6, GNAQ, EIF4A3, PAK1, FOS, GOT1, SIAH2, ECE2, RPS9, HLA-DRB5, TCF19, CD53, APCS, AP3D1, AP2A1, SNTB2, VAV2, JUND, SYK, AVPR1A, FURIN, COL3A1, FHL2, CD9, CSNK2B, IL21, MGARP, CSF2RA, VARS1, SH2D3A, DDAH2, CALU, TGFB3, PHB1, RPL18, TALDO1, CTNNA1, BFAR, CAV2, KRT19, GNA12, HNRNPU, F2, XPC, HADHA, ATXN2, PTBP1, TGFB1, LARS1, UPF1, MAGED1, H1-3, ITGB2, DDX6, HNRNPA3, TRIM21, RPS21, HLA-DQA2, RIN2, ANP32B, DDX1, KRT18, HMGB1, NAPA, UFD1, PODXL2, SNRPA1, STAT5A, BTK, PIK3CG, NR1H2, SNX20, DDX60, ANK1, CAND1, ATP5PO, HLA-DMA, CNTN1, RRAD, EEF2, SPRY2, GRIN2B, LGALS9, LGALS1, STIP1, MACF1, UGP2, DDX17, OLFM1, PLLP, ILF2, OXSR1, GSTP1, NTN4, MPDU1, ZFYVE16, CCT3, RDX, ALCAM, RPL38, FCER1G, SMAD4, PSMA7, MYCN, GRB2, MUC7, GIPC1, PIK3R1, FN1, APBB1, ABCA13, CD59, TLR2, RFX4, ABL1, CEND1, NUCLEOLIN, CDCP1, RPL21, RTN4, PRKACA, APBB3, VAV1, CD93, PIK3C2A, RPS2, SHC1, MAPK1, FLOT2, ICAM4, C3, RNF216, JUP, TPST1, AHNAK, FLNC, NFATC2, SNX2, PYCR2, DTNB, CCL13, CCL5, SNAPIN, HDAC6, RGS2, PICALM, ITGA4, CRYAB, TPT1, RBMX, DLG3, SH2D1A, SORBS2, TAGLN2, CHD4, LCK, ERBB2, STMN2, ATP1A1, LRR1, RAC2, CASP3, MAP3K12, EIF2A, CDC37, SNX1, ANKRD13A, TIRAP, STING1, ITCH, OTUD7B, CHUK, HLA-DPA1, TRAF6, PPP5C, RFX1, CCL22, SH2D1B, STAT1, FASN, BCL6, LMNA, TOP2A, VCAN, FLOT1, TUBB4B, FBXO34, SLC2A1, HNRNPA1, ITGAL, TRIM69, IL24, CTBP2, PDCD6, CD2, PRMT5, NCOA1, CAV3, YARS1, PRDX6, PDGFRB, DEFA1, KRT2, ARHGEF6, SLC16A7, ETV5, PRAF2, ILF3, PLAUR, ATP5F1B, EIF1AX, ZFYVE28, CKAP4, SNRNP40, H2AX, CD37, IRS4, DDX21, H1-4, LYPLA1, GPRASP1, PRKG1, RPS27A, CSRP1, HBG2, SEC61B, CISH, DNM2, NFKB1, TGFBR1, TGFA, RPS3A, PODXL, PTPN6, CBLB, TOM1L1, THOC2, MAPK14, GRB10, CXCR4, PTPN12, STAM2, RPN2, CCL17, COPS2, TRAF2, SPPL2A, HBEGF, RPS16, PSMA6, HSP90AB1, ARF1, EZR, MYL6, IQGAP1, ARL6IP5, NUDT3, CD86, CDH15, LPAR4, GSN, USP8, SP3, ITGAM, THRB, SKIL, NTRK1, CD300LF, MAVS, IRS1, CD38, SEC61A1, BEX3, CHRD, MPV17, EIF4E3, ROR1, CACYBP, CEBPD, NTF4, PRPF8, IGFBP3, PPP2R2A, EIF2B1, ROCK1, AFDN, ELF1, TCF4, SSPN, CD163, GORASP2, COPS5, MMP7, RAP1B, BAG6, NPM1, AR, SMAP2, DHX15, NECTIN2, CD28, GORAB, RNF115, ESR1, OCLN, RPL3, DDX39B, MDK, CDK1, MCM6, YAP1, DECR1
Column: 12885_2021_8591_MOESM1_ESM.xlsx-Table_S5-Unnamed_1

Paper: PMC8306276
